Source: Rummagene, which extracts columns of genes from supplementary tables. Genes are given as human symbols even where the study used another organism, and not in the table's order.

Genes (5): CSH1, GH2, CSHL1, GH1, CSH2
Column: v1.xml-TABLE_3-Unnamed_0; v1.xml-TABLE_5-Genea

Paper: PMC2599906
